Paper: PMC10121712 (part 28 of 38)
Source: Rummagene, which extracts columns of genes from supplementary tables. Genes are given as human symbols even where the study used another organism, and not in the table's order.

Column: 41467_2023_37437_MOESM11_ESM.xlsx-OPCs_5_all-Unnamed_0
Caption: compared to all other cell states in the same cell type (Supplementary Datasets 7, **8**)  Supplementary Dataset 8
Genes (1953): A1BG A2M AAK1 ABCA2 ABCA8 ABCB4 ABCC3 ABCC4 ABCC6 ABHD18 ABHD3 ABI1 ABLIM1 ABR ACAP2 ACER2 ACOT9 ACSL1 ACSL4 ACSM5 ACTA2 ACTR2 ACTR3 ADAM17 ADAM23 ADAM28 ADAM9 ADAMTS10 ADAMTSL2 ADAP2 ADARB1 ADARB2 ADAT1 ADCY7 ADD3 ADGRB3 ADGRD1 ADGRE2 ADGRL2 ADGRL3 ADGRV1 ADK ADPGK AFF1 AFTPH AGAP1 AGTPBP1 AGTRAP AIDA AK5 AKAP10 AKAP13 AKAP6 AKNA AKR1B1 ALOX5 ALPK1 ALPK3 AMER2 AMOT AMPD3 ANK2 ANK3 ANKDD1B ANKHD1-EIF4EBP3 ANKMY1 ANKRD11 ANKRD17 ANKRD18A ANKRD44 ANKRD9 ANKS1A ANKS1B ANLN ANO4 ANOS1 ANP32A ANP32E ANXA11 AOAH AOPEP AP1B1 AP1S2 AP3B1 AP4B1 APAF1 APBB1 APBB1IP APBB2 APLP1 APLP2 APMAP APOE APP ARAP1 ARAP2 AREL1 ARFGEF3 ARGLU1 ARHGAP12 ARHGAP15 ARHGAP18 ARHGAP22 ARHGAP24 ARHGAP25 ARHGAP26 ARHGAP27 ARHGAP42 ARHGAP6 ARHGEF1 ARHGEF10L ARHGEF40 ARHGEF6 ARID1B ARID3A ARID5A ARL15 ARL5A ARL6IP4 ARNT2 ARPC1B ARPC2 ARRB1 ARRB2 ASAH1 ASAP2 ASB1 ASH1L ASPA ASTN2 ATAD2B ATF6 ATF7IP ATF7IP2 ATG10 ATG16L2 ATG7 ATM ATP11A ATP13A3 ATP1B1 ATP1B3 ATP2B2 ATP2C1 ATP6V1B2 ATP6V1C1 ATP8A1 ATP8B4 ATRN ATRNL1 ATXN7L1 AXL B2M B3GNT2 B3GNT5 B4GALT1 BABAM2 BACH1 BACH2 BAG3 BANP BASP1 BATF3 BAZ1A BBS2 BCAN BCAR3 BCAS1 BCL2 BCL2L13 BEST3 BEX3 BHLHE40 BHLHE41 BID BIRC6 BLNK BLTP1 BLTP3A BLVRB BMP2K BMPER BMPR2 BNC2 BRD4 BST2 BTBD1 BTG1 BTG2 BTN2A2 BUD23 C10orf90 C12orf75 C17orf67 C17orf75 C1QA C1QB C1QC C1orf162 C1orf54 C2CD2 C3 C4orf33 C5AR1 C6orf62 C9orf72 CA10 CAB39 CAB39L CACNA1A CACNA1D CACNA2D1 CACNA2D3 CACNB2 CACNG2 CADM1 CADM2 CADPS CALCRL CALN1 CAMK1D CAMK2N1 CAMKK2 CAMTA1 CAP1 CAPN15 CAPZA1 CAPZB CARD11 CARD8 CARMIL1 CARNMT1 CASP10 CASP4 CASP7 CASP8 CASS4 CAST CBFA2T3 CBL CBR1 CCDC183 CCDC40 CCDC88B CCM2 CCND1 CCND3 CCNG2 CCP110 CCSER1 CCT7 CD14 CD151 CD163L1 CD226 CD247 CD276 CD2AP CD4 CD44 CD53 CD58 CD74 CD83 CD86 CD99 CDC14A CDC42BPA CDC42SE1 CDCP1 CDH19 CDH20 CDH8 CDK10 CDK11A CDK6 CDKAL1 CDKN1A CDS1 CDYL CEBPA CEBPB CEBPD CELF1 CELF2 CEMIP2 CEP128 CEP152 CEP170 CEP350 CERK CERS6 CFLAR CGAS CGNL1 CHD1 CHD9 CHEK2 CHFR CHI3L1 CHL1 CHST11 CHST15 CHSY1 CHSY3 CIITA CLASP2 CLCN5 CLDND1 CLEC2D CLEC5A CLIC2 CLIC4 CLIP1 CLIP4 CLMN CLTC CLU CLYBL CMC1 CMIP CMKLR1 CMTM6 CMTM7 CNIH3 CNKSR3 CNOT6L CNP CNPY3 CNTN1 CNTN2 CNTNAP2 CNTNAP3B CNTNAP4 CNTRL COBL COG5 COL11A1 COL4A5 COL5A3 COLGALT1 COLGALT2 COMMD10 COP1 CORO1A COTL1 CPA6 CPAMD8 CPED1 CPM CPOX CPVL CRACR2A CRB1 CREB1 CREB5 CREBL2 CREBRF CREG1 CRMP1 CRPPA CRTC3 CRYAB CSF1R CSF2RA CSF3R CSGALNACT1 CSK CSMD1 CSMD2 CSMD3 CSNK1D CTBP2 CTNNA2 CTNNA3 CTNNB1 CTNNBL1 CTNND1 CTNND2 CTSB CTSC CTSH CTSS CTSZ CTTNBP2 CTTNBP2NL CUX1 CWF19L2 CXCL12 CXCL16 CXCR4 CYBA CYBC1 CYFIP1 CYP27A1 CYRIA CYRIB CYTH1 CYTH3 DAAM2 DAGLB DAP DARS1 DAXX DCAF6 DCLRE1C DCP2 DCTD DDAH2 DDX27 DDX60 DDX60L DEF6 DEF8 DENND1A DENND3 DEPTOR DEXI DGKG DGKI DGKZ DHRS3 DHX34 DIAPH2 DIP2C DISC1 DIXDC1 DLC1 DLG1 DLG2 DLGAP1 DMXL2 DNAJA4 DNAJB6 DNAJC12 DNAJC13 DNAJC2 DNAJC3 DNAJC5 DNAJC6 DNER DNM2 DNM3 DOC2A DOCK1 DOCK11 DOCK2 DOCK4 DOCK8 DOCK9 DOK1 DOP1B DPP10 DPYD DPYSL2 DR1 DRAM2 DSCAML1 DST DTNBP1 DTX2 DUSP1 DUSP10 DUSP18 DYM DYNLL1 DYRK1A DYSF E2F3 EAF2 EBF1 EDEM1 EDEM3 EDIL3 EED EEFSEC EEIG2 EFCAB13 EFHD1 EFHD2 EFL1 EFR3B EGFR EHBP1L1 EHD4 EIF1 EIF1B EIF2AK2 EIF4EBP1 EIPR1 ELAPOR2 ELAVL3 ELF1 ELK3 ELK4 ELL ELL2 ELMO1 ELOVL5 EMB EML4 ENG ENGASE ENOX1 ENPP2 ENTPD1 ENTREP2 EPB41 EPB41L2 EPB41L3 EPG5 EPHB1 EPN2 EPOR EPS8 EPSTI1 ERAP1 ERBB4 ERBIN ERC2 ERGIC1 ERICH1 ERMN ERP44 ESR1 ESRRB ESRRG ESYT1 ETF1 ETFA ETS2 ETV6 EVI2B EVI5 EVL EXOC3 EXOC4 EYA1 EYA3 EZR F13A1 FA2H FAH FAIM2 FAM111A FAM13A FAM13C FAM149A FAM171A1 FAM177B FAM78A FAR2 FBXL14 FBXL7 FBXO11 FBXO34 FBXW4 FBXW7 FCGBP FCGR2A FCGRT FER FERMT2 FEZ1 FGD3 FGD4 FGF14 FGFR2 FGGY FGL1 FHIT FIGN FIS1 FKBP15 FKBP5 FLI1 FLOT2 FLT1 FMN1 FMNL1 FMNL3 FNBP1L FNDC3B FOCAD FOLH1 FOS FOSL2 FOXJ2 FOXN3 FOXO3 FOXP1 FOXP2 FRMD4A FRMD5 FRYL FTH1 FTL FUT8 FUT9 FYB1 FYN G6PC3 GAA GAB1 GAB2 GAB3 GABRB1 GAK GALM GALNT1 GALNT10 GALNT2 GARRE1 GAS6 GAS7 GASK1B GBE1 GBP2 GCC2 GCNT2 GDAP1 GDAP2 GIT2 GK GLB1 GLDN GLIPR1 GLS GMDS GMIP GNA13 GNAI1 GNAI2 GNAI3 GNAO1 GNAQ GNAS GNB4 GNL2 GOLGA4 GOLGB1 GON4L GPAT3 GPATCH2 GPATCH2L GPBP1L1 GPC5 GPCPD1 GPHN GPM6A GPM6B GPR157 GPR17 GPR34 GPR37 GPRC5B GPRIN3 GRAMD1B GRAMD2B GRAP2 GRB2 GRIA1 GRIA2 GRIA3 GRID1 GRIK2 GRIK4 GRK2 GRK3 GRK5 GRM3 GRN GSDMD GSDME GSK3B GSN GSR GTF2A2 GUCY1A1 GUCY1A2 GYPC HAPLN2 HAUS8 HAVCR2 HBS1L HCK HCLS1 HDAC7 HDAC8 HDAC9 HDGFL3 HDX HEATR3 HEBP2 HECA HELZ2 HENMT1 HEPACAM HERC4 HERPUD1 HEXD HGS HHIP HIF1A HIKESHI HIP1 HIVEP3 HK1 HK2 HLA-A HLA-B HLA-DPA1 HLA-DPB1 HLA-DRA HLA-DRB1 HLA-E HLA-F HM13 HMGB1 HMGCL HMOX1 HNMT HPCAL1 HPGDS HPS1 HPS3 HRH2 HS3ST4 HS3ST5 HSD17B11 HSDL2 HSP90AA1 HSPA2 HSPA4L HSPA6 HSPBAP1 HSPD1 HSPH1 HVCN1 IDI1 IER5 IER5L IFI16 IFI44 IFI44L IFIH1 IFNAR1 IFNGR1 IFNGR2 IFRD1 IGF1 IGF2BP3 IGSF11 IGSF21 IGSF6 IKBIP IKBKB IKZF1 IL10RA IL12RB2 IL13RA1 IL15 IL15RA IL16 IL17RA IL17RB IL18 IL1RAPL1 IL27RA IL3RA IL6R IL6ST ILRUN IMMP2L IMPA2 INAFM2 INPP1 INPP4A INPP5D INSIG2 INTS6L INTS9 IPCEF1 IQCK IQGAP2 IQSEC2 IRAG2 IRAK3 IRF3 IRF7 IRS2 ISYNA1 ITGA2B ITGAL ITGAM ITGAX ITGB5 ITGB8 ITM2B ITPR1 ITPR2 ITSN2 JAG2 JAK1 JAK2 JAK3 JAKMIP2 JAKMIP3 JAM3 JARID2 JAZF1 JDP2 JUNB KANK1 KANSL1 KAT6A KATNAL2 KAZN KBTBD11 KBTBD12 KCNC3 KCND2 KCNE1 KCNH1 KCNH8 KCNIP1 KCNIP4 KCNJ2 KCNK13 KCNK6 KCNMA1 KCNQ1 KCNQ3 KCTD12 KCTD8 KDM2A KDM4C KDM7A KHDRBS1 KIAA0513 KIAA1958 KIF16B KIF1B KIF21A KIF21B KIF5C KIF6 KIFAP3 KLF3 KLF6 KLHL12 KLHL3 KLHL32 KLHL4 KLHL5 KLHL6 KLHL8 KLK6 KPNA4 KRAS KRI1 KTN1 KYNU LAIR1 LAMP2 LANCL1 LAP3 LAPTM5 LARP4 LARP4B LARP6 LASP1 LAT2 LCORL LCP1 LCP2 LDLRAD3 LDLRAD4 LGALS3 LGALS9 LGMN LGR5 LHFPL2 LHFPL3 LIFR LIMCH1 LIMK1 LIMK2 LIMS1 LITAF LMBR1L LMO2 LMO3 LMTK1 LONRF3 LOXL3 LPAR2 LPAR6 LPCAT2 LPIN2 LPP LRBA LRCH1 LRMDA LRP10 LRP1B LRP2 LRRC1 LRRC4C LRRC69 LRRC7 LRRFIP1 LRRK1 LRRK2 LRRTM3 LRRTM4 LSAMP LSM14A LSM14B LSS LTBR LTC4S LUZP1 LUZP2 LY86 LY96 LYN LYST LYVE1 M6PR MACROH2A1 MAD1L1 MAF MAFB MAFG MAG MAGI2 MAL MALT1 MAML2 MAML3 MAN1A1 MAN1C1 MAN2A1 MAN2B1 MANBA MAP1B MAP2 MAP2K1 MAP3K14 MAP3K2 MAP3K20 MAP3K3 MAP3K5 MAP3K8 MAP4K5 MAP7 MAPK10 MAPK14 MAPK1IP1L MAPK4 MAPKAPK2 MAPKAPK3 MAPT MARCHF1 MARCHF3 MARCKSL1 MARK2 MAST3 MAX MBD4 MBD6 MBNL1 MBNL3 MBOAT2 MBOAT7 MBP MCF2L MCL1 MCUB MDGA2 MECP2 MED13L MEF2A MEF2C MEGF10 MEGF9 MEIS2 MERTK METTL21A METTL9 MFHAS1 MFSD1 MFSD2A MFSD8 MGAT1 MGAT4A MGAT5 MGMT MGST2 MIA3 MIB1 MICA MICAL3 MINDY1 MIS18BP1 MITF MKNK1 MLH3 MLKL MLLT3 MLXIP MLXIPL MMD MMP14 MMP24OS MOB1A MOB1B MOB3A MOBP MOG MORC3 MPDZ MPP1 MR1 MRC2 MRTFA MS4A6A MSL3 MSMO1 MSN MSR1 MT-ATP6 MT-CO3 MT-CYB MT-ND1 MT-ND3 MT-ND4 MT-ND4L MT-ND5 MT3 MTERF1 MTHFD1L MTHFD2 MTMR2 MTMR8 MTUS1 MTUS2 MX1 MX2 MXD4 MXI1 MYCBP2 MYH9 MYO15B MYO1E MYO1F MYO5A MYO6 MYO9B MYOF N4BP1 NAA16 NAB1 NABP1 NAF1 NAGK NAIP NALCN NALF1 NAMPT NBAS NCAM1 NCAM2 NCEH1 NCK1 NCK2 NCKAP1 NCKAP1L NCKAP5 NCOA2 NCOA3 NCOR2 NDRG1 NDUFAF6 NEB NEBL NECTIN2 NEDD4L NEDD9 NEK10 NELL1 NEO1 NFAM1 NFASC NFATC1 NFATC2 NFATC2IP NFATC3 NFE2L2 NFE2L3 NFIB NFIC NFIL3 NFIX NFKB2 NFKBID NHSL1 NHSL2 NIBAN1 NINJ1 NIPBL NIPSNAP3B NKAIN2 NKX6-2 NLGN1 NLGN4X NLRC4 NLRC5 NLRP1 NOD1 NOL4L NOL8 NOP14 NOP58 NOSIP NOVA1 NPAS2 NPAS3 NPC2 NPIPB13 NPL NQO2 NR4A3 NRG3 NRIP1 NRP1 NRP2 NRXN1 NRXN3 NSD2 NSF NSMAF NSMCE2 NSRP1 NT5C2 NTM NTRK2 NTRK3 NUAK1 NUFIP2 NUMB NUP210 NUP93 NUS1 NXPE3 OAS2 OAS3 OGDHL OGFRL1 OLFML2B OPALIN OPCML OPRL1 OPRM1 OR3A2 OS9 OSBP2 OSBPL3 OSTF1 OTOA OTUD7A OTUD7B OTULIN OTULINL OXR1 P2RX4 P2RX7 P2RY12 P3H2 P4HA1 PABPC1 PACS1 PACSIN2 PADI2 PAG1 PALD1 PAN3 PANK2 PARD3 PARD6A PARP12 PARP14 PARP4 PARP8 PARP9 PARVB PARVG PATL2 PBX1 PCBD1 PCDH11X PCDH15 PCDH17 PCDH7 PCDH9 PCED1B PCF11 PCGF5 PCM1 PCNX2 PCSK6 PCYOX1 PDCD1LG2 PDCD4 PDE1A PDE1C PDE3B PDE4A PDE4B PDK1 PDK3 PDSS2 PDXK PEBP1 PECAM1 PELI1 PER1 PEX13 PEX5L PFKFB3 PGGHG PGK1 PGM5 PGS1 PHACTR2 PHACTR3 PHC3 PHF2 PHF20 PHF8 PHKB PHKG2 PHLPP1 PHTF1 PHYHIPL PHYKPL PIAS1 PICALM PIK3AP1 PIK3CD PIK3IP1 PIK3R5 PILRA PIP4K2A PITPNA PITPNB PKDCC PKN2 PKP4 PLA2G4A PLA2G7 PLAG1 PLAGL1 PLAUR PLB1 PLCB1 PLCB2 PLCL1 PLCL2 PLCXD3 PLD2 PLD5 PLEKHA2 PLEKHH1 PLEKHM2 PLEKHO1 PLK3 PLP1 PLPPR1 PLS1 PLSCR1 PLXDC2 PLXNA1 PLXNB2 PLXND1 PMEPA1 PMFBP1 PMP2 PNN PNPLA6 POLB PON2 POU2F2 PPARD PPARG PPARGC1B PPFIA2 PPFIBP1 PPM1F PPM1H PPP1R15A PPP1R16B PPP1R18 PPP1R9A PPP1R9B PPP2R2B PPP2R5C PPP3CA PPP4C PPP6R2 PPTC7 PRAM1 PRDX1 PRELID2 PREX1 PREX2 PRICKLE3 PRIM2 PRIMA1 PRKAB1 PRKAG2 PRKCA PRKCB PRKCD PRKCH PRKD1 PRKD2 PRKD3 PRMT2 PRPF38B PRR14L PRRC2B PRRC2C PRRG4 PRUNE2 PSAP PSMA1 PSTPIP2 PTAFR PTBP3 PTCHD4 PTDSS1 PTEN PTGES3 PTK2 PTK2B PTMA PTN PTPN13 PTPN18 PTPN2 PTPN22 PTPN6 PTPRC PTPRD PTPRE PTPRG PTPRJ PTPRK PTPRM PTPRU PXK PYGL QDPR QKI QSER1 R3HCC1L RAB10 RAB11FIP1 RAB12 RAB1A RAB20 RAB22A RAB27A RAB30 RAB31 RAB32 RAB39A RAB3GAP1 RAB3IL1 RABEP1 RABGAP1L RAC1 RAD51B RALB RALGAPA2 RALGPS1 RALY RANBP10 RANBP2 RAP1A RAP1B RAP1GAP2 RAP2B RAPGEF1 RAPGEF5 RAPH1 RASA2 RASAL2 RASGEF1C RASSF1 RASSF3 RASSF4 RASSF5 RASSF8 RB1 RBBP5 RBBP8 RBFOX2 RBM14-RBM4 RBM47 RBM6 RBMS1 RCBTB2 RCN3 RCOR1 RCSD1 REL RELT RESF1 RETREG3 RFC2 RFTN2 RFX4 RGCC RGL3 RGS1 RGS12 RGS16 RGS19 RGS7 RHBDF2 RHOBTB3 RHOQ RHOT1 RILPL1 RILPL2 RIN3 RIPK2 RIT1 RNF130 RNF135 RNF138 RNF144A RNF144B RNF145 RNF149 RNF166 RNF213 RNLS ROBO1 ROBO2 ROCK1 ROR2 RORA RORB RP2 RPL12 RPL4 RPL9 RPS19 RPS6KA1 RPS6KA3 RPS6KA4 RREB1 RRM2B RRP7A RTTN RUBCNL RUNX1 RUNX2 RXFP1 RYR1 RYR3 SACM1L SAE1 SAMD3 SAMD9 SAMD9L SAMSN1 SAP25 SASH1 SAT1 SBF2 SCAF4 SCARB1 SCD5 SCIMP SCIN SCN1A SCN1B SCN8A SCRG1 SDC2 SDCBP SDCCAG8 SDK1 SEC11A SEC14L1 SEC24D SELENOW SELPLG SEMA3C SEMA5A SEMA6A SEPTIN6 SEPTIN7 SERPINB9 SERPINE1 SERPINF2 SERPINH1 SERTAD2 SESN3 SESTD1 SETD3 SETX SFMBT2 SFT2D2 SFXN2 SGCD SGIP1 SGPP1 SH2B3 SH3BGRL SH3BP2 SH3D19 SH3GL1 SH3GL3 SH3KBP1 SH3RF3 SHFL SHISAL2A SHMT1 SHROOM4 SIAH2 SIK3 SIN3A SINHCAF SIPA1 SIPA1L2 SIRPA SIRT2 SIRT7 SKAP1 SKAP2 SKI SKIL SLA SLAIN1 SLC11A1 SLC12A2 SLC12A7 SLC15A2 SLC15A4 SLC16A3 SLC1A2 SLC1A3 SLC20A1 SLC22A17 SLC24A2 SLC24A3 SLC25A26 SLC25A37 SLC29A3 SLC2A3 SLC2A5 SLC2A9 SLC31A2 SLC35F1 SLC37A1 SLC38A10 SLC39A10 SLC43A2 SLC44A1 SLC47A1 SLC4A7 SLC5A11 SLC66A2 SLC6A1 SLC7A11 SLC7A6 SLC7A7 SLC7A8 SLC8A1 SLC8B1 SLC9A9 SLCO1A2 SLCO2B1 SLX4IP SMAD3 SMAD7 SMAP2 SMARCA2 SMC4 SMCHD1 SMCO4 SMIM35 SMOC1 SMS SMURF2 SNAI3 SNAP23 SNAP25 SNCA SND1 SNRK SNTB1 SNTG1 SNX13 SNX18 SNX29 SNX3 SNX30 SOAT1 SOBP SOCS6 SORBS1 SORL1 SOX10 SOX5 SOX6 SP100 SP110 SP140 SP140L SP3 SPAG16 SPATS2L SPECC1 SPI1 SPIDR SPNS2 SPOCK1 SPOCK3 SPOPL SPP1 SPTBN1 SPTLC2 SPTLC3 SQOR SRC SRGAP1 SRGAP2 SRGAP2B SRGAP2C SRGN SSBP2 SSH1 SSH2 ST18 ST3GAL1 ST3GAL2 ST6GAL1 ST6GALNAC3 ST8SIA4 STAB1 STAG1 STAMBPL1 STARD13 STAT3 STAT4 STAT5A STAT6 STEAP3 STK10 STK17A STK24 STK3 STK38L STK4 STK40 STMN1 STOM STRBP STT3B STX5 STX6 STX7 STXBP5L STXBP6 SUCLG2 SUFU SUMF1 SUSD6 SVEP1 SWAP70 SYAP1 SYK SYNDIG1 SYNJ2 SYT1 SYT14 SYT17 SYT6 SYT9 SYTL3 TAB2 TACC3 TAF3 TAMALIN TANGO2 TANK TASOR2 TBC1D1 TBC1D10A TBC1D12 TBC1D16 TBC1D22A TBC1D2B TBC1D30 TBC1D4 TBC1D5 TBC1D7 TBC1D8 TBXAS1 TC2N TCAIM TCEA2 TCF25 TCF4 TDRD7 TENM2 TENM4 TENT2 TENT4B TENT5A TESC TET2 TF TFEC TG TGFB1 TGFBR1 TGFBR2 TGIF1 THADA THEMIS THEMIS2 THSD7A TIGAR TIPE1 TJP1 TLE4 TLR1 TLR10 TLR2 TLR5 TM6SF1 TM9SF2 TMC8 TMCC3 TMCO4 TMCO6 TMEFF2 TMEM106A TMEM108 TMEM119 TMEM132B TMEM132C TMEM132D TMEM144 TMEM156 TMEM164 TMEM176B TMEM178B TMEM218 TMEM243 TMEM51 TMEM65 TMEM86A TMEM87B TMIGD3 TMOD3 TMSB10 TMSB4X TMTC2 TNFAIP3 TNFAIP8 TNFRSF10B TNFRSF14 TNFRSF1A TNFRSF1B TNFSF13B TNIK TNIP1 TNKS TNR TNRC18 TNRC6A TNRC6C TOM1L2 TOP1 TOX3 TP53I11 TPK1 TPM3 TPM4 TPPP TPRG1 TPST2 TRAF3 TRAF6 TRAM2 TRANK1 TRAPPC9 TRIB1 TRIM14 TRIM2 TRIM22 TRIM25 TRIM27 TRIM36 TRIM56 TRIM9 TRMT1 TRMT2B TRPC4AP TRPM2 TRPM3 TRPM4 TSC22D2 TSC22D4 TSPAN14 TSPAN5 TSPO TTC7A TTLL11 TTLL7 TTYH3 TUBA1A TUBB4A TUBGCP3 TUT7 TXNIP TYMP U2AF1 U2AF2 UBA7 UBAC2 UBASH3B UBB UBE2D3 UBE2E1 UBE2E2 UBE2K UBXN2B UCHL1 UGCG UGT8 ULK4 UNC13D UNC5C UNC93B1 USP12 USP15 USP3 USP31 USP36 USP43 USP53 USP54 USP6NL USP8 UTRN UTY UVRAG VAC14 VASH1 VASP VAV1 VMP1 VOPP1 VPS13B VPS13C VPS13D VPS26A VPS50 VPS8 VRK1 VSIR VTI1A WARS1 WAS WASF2 WASHC4 WBP1L WDFY4 WDR17 WDR37 WDR91 WIPF3 WIPI1 WNT2B WNT5A WNT5B XAF1 XKR4 XPR1 XRN2 YBX3 YJEFN3 ZBTB20 ZBTB40 ZBTB46 ZC3H12B ZC3HAV1 ZCCHC10 ZDHHC2 ZDHHC20 ZDHHC7 ZFAND3 ZFHX3 ZFHX4 ZFP36 ZFP36L1 ZFP36L2 ZFPM2 ZNF100 ZNF106 ZNF124 ZNF135 ZNF148 ZNF217 ZNF267 ZNF331 ZNF33A ZNF365 ZNF407 ZNF496 ZNF518B ZNF536 ZNF575 ZNF616 ZNF618 ZNF644 ZNF703 ZNF704 ZNF710 ZNF721 ZNF740 ZNF76 ZNF804A ZNF831 ZNF846 ZNG1A ZNG1B ZNG1E ZNRF2 ZRSR2 ZSWIM5 ZYX ZZEF1

Column: 41467_2023_37437_MOESM11_ESM.xlsx-OPCs_6_all-Unnamed_0
Caption: compared to all other cell states in the same cell type (Supplementary Datasets 7, **8**)  Supplementary Dataset 8
Genes (2212): A2ML1 AASDHPPT ABCA1 ABCA2 ABCA6 ABCA7 ABCA8 ABCB4 ABCC3 ABCC4 ABCC9 ABCD2 ABCG1 ABHD12 ABHD17B ABHD3 ABI1 ABI2 ABI3BP ABLIM1 ABR ABTB2 ACACB ACADVL ACAP2 ACER3 ACKR3 ACO2 ACOT11 ACOT9 ACSBG1 ACSBG2 ACSF2 ACSL1 ACSS1 ACSS3 ACTN1 ADAM10 ADAM22 ADAM9 ADAMTS3 ADARB2 ADCY2 ADCY3 ADCY5 ADCY8 ADCYAP1R1 ADGRA3 ADGRB3 ADGRG1 ADGRV1 ADIPOR2 ADIRF ADRA1A ADRA1B ADRB1 ADSS2 AEBP1 AEBP2 AFAP1L2 AFF1 AGAP1 AGBL4 AGFG2 AGK AGO3 AGPAT4 AGPAT5 AGPS AGT AGTPBP1 AHCYL1 AHCYL2 AHDC1 AHI1 AHNAK AHNAK2 AIF1L AIFM3 AK3 AK4 AK5 AKAP12 AKAP6 ALCAM ALDH1A1 ALDH1L1 ALDH7A1 ALPK1 AMD1 AMER2 AMOT AMOTL2 AMPD3 AMZ1 AMZ2 ANAPC5 ANGPT1 ANGPTL2 ANGPTL4 ANK2 ANK3 ANKDD1A ANKFN1 ANKH ANKIB1 ANKRD18A ANKRD28 ANKRD29 ANKRD44 ANKRD55 ANKRD9 ANKS1B ANKUB1 ANLN ANO10 ANO4 ANO6 ANOS1 ANTKMT ANXA11 AOAH APBA3 APBB2 APC APCDD1 APLP1 APOD APOE APOL2 APOL6 APOLD1 APP AQP1 AQP4 ARFGEF3 ARHGAP1 ARHGAP10 ARHGAP15 ARHGAP21 ARHGAP22 ARHGAP23 ARHGAP24 ARHGAP26 ARHGAP29 ARHGAP31 ARHGAP32 ARHGAP39 ARHGAP5 ARHGEF10L ARHGEF12 ARHGEF17 ARHGEF2 ARHGEF26 ARHGEF3 ARHGEF33 ARHGEF37 ARHGEF4 ARHGEF7 ARID1A ARID5B ARK2C ARL15 ARL4C ARMCX3 ARMH1 ARNT2 ARPP21 ARRB1 ARRDC2 ARSJ ARVCF ARX ASAP2 ASAP3 ASNS ASPA ASPH ASPNAT ASRGL1 ASTN2 ASXL3 ATCAY ATE1 ATF3 ATG13 ATG4C ATG7 ATL1 ATM ATN1 ATOSB ATP10B ATP11A ATP13A4 ATP1A1 ATP1A2 ATP1B1 ATP1B2 ATP2B1 ATP2B2 ATP2B4 ATP2C1 ATP5F1D ATP8A1 ATP8A2 ATP8B2 ATPAF2 ATRNL1 ATXN1 ATXN7L1 AXDND1 AXL AZGP1 B3GALT5 B3GNT5 B4GALNT4 B4GALT5 BAALC BACE2 BAG3 BAIAP2 BAIAP3 BAMBI BBOX1 BBS9 BBX BCAN BCAR3 BCAS1 BCAS4 BCAT1 BCAT2 BCHE BCKDHB BCL2 BCL6 BCR BDNF BHLHE40 BHMT2 BICC1 BICD1 BID BIN1 BLTP1 BLTP3A BMAL1 BMERB1 BMP2K BMPER BMPR1A BMPR1B BOC BOK BOP1 BRAF BRD4 BRMS1L BSG BTBD3 BTBD9 BUB3 BZW2 C10orf90 C12orf76 C15orf40 C16orf89 C17orf100 C1QL1 C1R C1RL C1orf159 C1orf21 C1orf54 C20orf96 C21orf91 C2CD2 C2CD5 C5AR1 C8orf34 CA10 CA2 CABLES1 CACHD1 CACNA2D1 CACNB2 CACYBP CADM1 CADM2 CADPS2 CALCB CALD1 CALN1 CAMK1 CAMK1D CAMK2B CAMK2D CAMK2G CAMK2N1 CAMKK1 CAMSAP2 CAMTA1 CAP2 CAPN2 CARMIL1 CARNS1 CARS1 CASP7 CBR1 CC2D1A CCDC112 CCDC122 CCDC142 CCDC149 CCDC200 CCDC24 CCDC50 CCDC57 CCDC6 CCDC85A CCDC85C CCDC88A CCDC88C CCDC9B CCHCR1 CCN1 CCN2 CCND3 CCNH CCP110 CCS CD109 CD151 CD22 CD2AP CD38 CD44 CD46 CD55 CD58 CD59 CD63 CD9 CD99 CDC14A CDC42EP4 CDH13 CDH19 CDH2 CDH23 CDH4 CDH8 CDHR3 CDIN1 CDIP1 CDK17 CDK18 CDK19 CDK6 CDKL1 CDKN1C CDR2 CDS1 CEBPB CEBPD CELF1 CELF2 CEMIP CEP112 CEP152 CEP43 CEP97 CERCAM CES4A CFAP161 CFAP210 CFAP46 CFAP47 CFAP54 CFAP61 CFAP70 CFL2 CGNL1 CHCHD10 CHD7 CHI3L1 CHMP6 CHN1 CHORDC1 CHPF CHPT1 CHRM5 CHST2 CHST7 CHST9 CHSY1 CISD1 CKB CLASP2 CLBA1 CLCN4 CLDN10 CLDND1 CLEC16A CLEC18B CLIP1 CLK1 CLMB CLMN CLSTN1 CLU CLUH CMIP CNDP1 CNIH2 CNN3 CNP CNPY1 CNTFR CNTN1 CNTN2 CNTN3 CNTN4 CNTNAP3 CNTNAP3B CNTNAP4 CNTNAP5 COBL COL11A1 COL20A1 COL21A1 COL23A1 COL27A1 COL4A2 COL5A3 COL8A1 COL9A1 COLEC12 COLGALT2 COQ8B CORO1C COTL1 CP CPE CPEB2 CPEB3 CPEB4 CPM CPNE2 CPNE8 CPOX CPPED1 CPSF6 CPSF7 CPT1A CRB2 CRBN CREB5 CREBRF CRELD1 CRLF1 CRTAC1 CRTC1 CRTC3 CRYAB CSDC2 CSF1 CSGALNACT1 CSMD1 CSMD2 CSMD3 CSRNP3 CSRP1 CSRP2 CST3 CSTPP1 CTDSPL CTNNA2 CTNNA3 CTNNB1 CTNND2 CTSC CTSH CTTNBP2 CTXND1 CUBN CXADR CXCL14 CXXC4 CYB5B CYP27A1 CYRIA CYRIB CYSTM1 CYTH1 DAAM1 DAB1 DAB2IP DAPK1 DAPK2 DARS1 DBI DCAF6 DCAKD DCC DCHS2 DCLK1 DCLK2 DDAH1 DDR2 DDX6 DENND11 DENND1A DEPTOR DGKB DGKE DGKG DGKI DGKZ DGLUCY DHCR24 DHRS3 DHRSX DICER1 DIP2B DIP2C DIPK1A DIPK2B DISC1 DKK3 DLC1 DLG1 DLG2 DMC1 DMGDH DNAAF11 DNAH5 DNAH7 DNAI4 DNAJC6 DNER DNM3 DNMBP DOCK1 DOCK10 DOCK11 DOCK5 DOCK7 DOCK9 DOHH DOK5 DOK6 DPP10 DPP6 DPY19L1 DPYD DRC11 DRC4 DSCAM DSCAML1 DSEL DST DTNA DTNB DTX1 DUSP10 DYNC1I1 DYNC2H1 DYNC2I1 DYSF EAF2 ECE1 ECHDC2 EDA EDIL3 EDNRB EFCAB6 EFEMP1 EFHC1 EFHC2 EFHD1 EFNA5 EFNB2 EFR3B EGF EGFR EGLN3 EGR1 EHBP1 EHD2 EHHADH ELAPOR2 ELAVL3 ELF2 ELFN2 ELMO1 ELMO2 ELMOD1 ELOVL2 ELOVL5 ELOVL6 ELP4 EMC10 EMILIN1 EML6 EMP1 EMX2 ENAH ENHO ENKUR ENO1 ENOX1 ENOX2 ENPP2 ENPP6 ENTREP1 EPAS1 EPB41L2 EPB41L3 EPB41L4B EPG5 EPHA4 EPHA6 EPHX1 EPN2 EPOR EPS15L1 ERBB2 ERBB3 ERBIN ERC2 ERGIC2 ERMN ERMP1 ESRRA ETNK1 ETNPPL EVA1A EVC EVC2 EVI5L EVL EXOC6B EXPH5 EYA1 EYA2 EZR F12 F3 FA2H FABP5 FADS3 FAH FAM107A FAM107B FAM124A FAM135B FAM13C FAM161A FAM168A FAM171A1 FAM171B FAM174B FAM184A FAM193B FAM20C FAM217B FAM227A FANCL FANK1 FAP FAR1 FARP1 FARP2 FAS FAT1 FAT3 FAXDC2 FBLN1 FBXL7 FBXO17 FBXO2 FBXO32 FBXO42 FBXO45 FCHO1 FCHSD2 FERMT1 FEZ1 FGD4 FGD6 FGF1 FGF11 FGF12 FGF14 FGF2 FGFR1 FGFR3 FGFRL1 FGGY FGL1 FHOD3 FJX1 FKBP10 FLNA FLOT1 FLOT2 FLRT2 FLRT3 FMN1 FMN2 FMNL2 FN1 FN3K FNBP1 FNDC3B FNIP2 FOLH1 FOS FOSL2 FOXG1 FOXN2 FOXN3 FOXO1 FREM2 FRMD4A FRMD4B FRMD5 FRMPD2 FRYL FSCN1 FSTL1 FSTL3 FTH1 FUT8 FUT9 FXYD1 FYN FZD3 FZD8 GAB1 GAB2 GABBR1 GABRA2 GABRB1 GABRB3 GABRG1 GADD45B GAL3ST1 GALNT13 GALNT18 GALNT2 GAN GAP43 GAREM1 GAREM2 GAS2L1 GAS6 GAS7 GASK1B GATAD2A GBP2 GCA GDAP1 GDI2 GEM GFAP GFPT2 GIPC2 GJA1 GJB6 GJC2 GLB1 GLCCI1 GLDN GLI2 GLI3 GLIS3 GLTP GLUD1 GLUL GMPPA GMPR GNA12 GNA13 GNA14 GNAI1 GNAQ GNG12 GNG2 GNG5 GOLGA7 GPAM GPC4 GPC5 GPD2 GPHN GPM6A GPM6B GPN1 GPR107 GPR137C GPR155 GPR17 GPR37 GPR37L1 GPR75-ASB3 GPT2 GPX3 GRAMD1C GRAMD2B GRB10 GREB1L GREM1 GRIA2 GRIA3 GRIA4 GRID1 GRID2 GRIK2 GRIN2A GRIN2C GRIN3A GRINA GRK2 GRK3 GRM3 GRM7 GRTP1 GSE1 GSG1L GSTA4 GSTM5 GTF2I GTF2IRD1 GYG2 H2AC6 HACD3 HAP1 HAPLN2 HBP1 HBS1L HCFC2 HCN1 HDAC11 HDAC7 HDAC9 HDDC2 HDGF HEATR4 HECW2 HEPACAM HEPH HERC1 HGF HHIP HIBADH HIF1A HIF3A HIP1 HIP1R HIPK2 HIVEP1 HK1 HLA-A HLA-B HLA-E HMBOX1 HMGB1 HNRNPA2B1 HOMER2 HOPX HPCAL1 HPSE2 HRH1 HS2ST1 HS3ST1 HS3ST4 HS6ST1 HSBP1 HSD17B14 HSD17B4 HSDL2 HSP90AA1 HSP90AB1 HSPA1A HSPA2 HSPB1 HSPB8 HSPBP1 HSPH1 HTATIP2 HVCN1 IARS1 ID2 ID3 ID4 IER2 IER5L IFFO2 IFI16 IFI44L IFITM3 IFRD1 IFT140 IGF2BP2 IGFBP3 IGFBP5 IGFBP7 IGSF11 IGSF21 IL17D IL17RB IL1RAP IL1RAPL1 IL20RA IL6R INPP1 INPP5B INSR INSYN2B INTS1 INTU IPO13 IQCK IQCM IQGAP1 IQSEC1 IRAG1 IRS2 ITCH ITGA2 ITGA6 ITGA7 ITGA9 ITGB4 ITGB5 ITGB8 ITM2C ITPKB ITPR2 ITPR3 ITSN1 ITSN2 IVNS1ABP JAKMIP1 JAKMIP3 JAM2 JAM3 JARID2 JDP2 JMJD1C JUN JUNB JUND KALRN KANK1 KANK2 KAT2B KATNAL2 KAZN KBTBD12 KBTBD7 KCNA2 KCNAB1 KCNC1 KCND2 KCND3 KCNE4 KCNH8 KCNIP4 KCNJ2 KCNMA1 KCNMB4 KCNN2 KCNN3 KCNQ1 KCNQ5 KCNS3 KCTD1 KCTD11 KCTD13 KDM6A KHDRBS2 KHDRBS3 KIAA0319 KIAA1217 KIAA1671 KIF13A KIF13B KIF19 KIF26B KIF2A KIF5C KIF6 KIFC2 KIRREL3 KITLG KIZ KLC1 KLF6 KLHDC8A KLHL2 KLHL25 KLHL3 KLHL32 KLHL4 KLHL7 KLK6 KLRC4-KLRK1 KLRD1 KNDC1 KREMEN1 KRIT1 KSR2 LAMA1 LAMA3 LAMA5 LAMB1 LAMB2 LAMC1 LAMP2 LANCL1 LARP4 LARP6 LATS2 LAYN LCAT LCNL1 LCOR LCORL LDB3 LDLRAP1 LFNG LGALS1 LGALS3 LGI1 LGI3 LGI4 LGR4 LGR5 LHFPL3 LHFPL4 LHFPL6 LHPP LHX2 LIMS1 LIN7A LIPA LMNTD1 LMO2 LMO3 LMTK1 LONRF3 LPAR1 LPGAT1 LPIN1 LPP LRATD2 LRIG1 LRIG3 LRP1B LRP2 LRP8 LRRC1 LRRC3B LRRC4C LRRC63 LRRC7 LRRC8D LRRFIP2 LRRIQ1 LRRN1 LRRTM2 LRRTM3 LRRTM4 LRSAM1 LSAMP LSMEM1 LTBP1 LUC7L3 LURAP1L LUZP1 LUZP2 LYPD6 LYVE1 MACF1 MACO1 MAFG MAG MAGI2 MAGI3 MAL MAN1A1 MAN1A2 MAN2A1 MAN2A2 MAOB MAP1A MAP2 MAP2K3 MAP2K4 MAP3K11 MAP3K14 MAP3K20 MAP3K3 MAP3K5 MAP3K6 MAP4 MAP4K4 MAP4K5 MAP7 MAPK1 MAPK10 MAPK11 MAPK1IP1L MAPK4 MAPT MARCHF1 MARCHF3 MARCKS MARCKSL1 MARK3 MARK4 MAST4 MBD5 MBNL1 MBNL2 MBP MCC MCF2L MCL1 MCM3AP MCRIP2 MCTP1 MDFIC MDGA2 MDM2 ME1 MED12L MED13 MED21 MED22 MEGF11 MEGF9 MEIS2 MERTK MEST METRN METTL15 MFAP3L MFHAS1 MFSD6 MGAT4C MGAT5 MGST1 MIB1 MICA MICAL1 MICAL3 MICALL2 MID1 MID1IP1 MIGA1 MIGA2 MINDY2 MKRN3 MLC1 MLEC MMP16 MMP28 MOB1B MOB3A MOB3B MOBP MOG MOK MON2 MOSPD2 MOXD1 MPRIP MR1 MRAS MRO MROH1 MRPS6 MRTFA MSH6 MSI2 MSRB3 MSX1 MT-CO1 MT1E MT1F MT1G MT1M MT1X MT2A MT3 MTARC2 MTHFD1L MTM1 MTMR11 MTMR12 MTMR14 MTMR7 MTREX MTSS1 MTURN MTX2 MVB12B MVP MXD4 MXRA5 MYBPC1 MYC MYLIP MYLK MYO1D MYO1E MYO5A MYOM1 MYRF MYRIP MYT1 NAA50 NAALAD2 NACAD NADK NADK2 NALCN NAMPT NAPEPLD NARF NASP NAT9 NAV1 NAV2 NAV3 NBPF10 NBPF19 NBPF26 NCALD NCAM1 NCAM2 NCAN NCKAP5 NCOA2 NCOA7 NCS1 NDE1 NDRG1 NDST4 NDUFAF6 NEBL NECAB1 NECTIN2 NEDD4L NEGR1 NEIL2 NEK10 NEK11 NEK6 NEK7 NELL1 NFASC NFAT5 NFATC1 NFATC2 NFATC4 NFIA NFIB NFIC NHERF1 NHS NHSL1 NID1 NINJ2 NIPAL3 NKAIN1 NKAIN2 NKAIN3 NKX6-2 NLGN1 NLK NLRC5 NME5 NMNAT2 NMT1 NOCT NOD1 NOTCH2 NOVA1 NPAS2 NPAS3 NPC1 NPHP1 NPL NPNT NPY NQO1 NR2E1 NR2F1 NR3C1 NRCAM NRG3 NRP1 NSMF NSRP1 NT5C2 NT5DC1 NTN4 NTNG1 NTRK2 NTSR2 NUDT4 NUMB NUMBL NUP188 NUPR1 NWD1 NXN NXPE3 NXPH1 NXPH3 OAF OBSL1 ODAD3 OGDHL OGFRL1 OLFM2 OLIG1 OMG OPALIN OPCML OSBP2 OSBPL11 OSBPL3 OSBPL6 OSBPL9 OSGIN2 OSMR OSTF1 OTUD7A OVCH1 OXR1 P2RX7 P3H2 P4HA1 P4HA2 PACS1 PACS2 PAIP2B PAK5 PALLD PALM PALM2AKAP2 PALS1 PAM PAMR1 PAPLN PAPSS1 PARD3 PARD3B PARN PARP6 PARP9 PARVA PATJ PAX6 PBXIP1 PCDH11X PCDH15 PCDH7 PCDH8 PCDH9 PCDHB10 PCID2 PCP4 PCSK1 PCSK2 PCSK5 PCSK6 PDE10A PDE1A PDE1C PDE3A PDE3B PDE4B PDE4DIP PDE7B PDE8A PDGFRB PDK4 PDLIM3 PDLIM5 PDLIM7 PDPN PDSS1 PDXK PDZD2 PDZRN3 PDZRN4 PEAK1 PEBP1 PER3 PEX11A PEX14 PEX5L PFDN6 PFKFB2 PFKFB3 PFKL PFKP PGAM2 PGCKA1 PGGHG PGK1 PGM2L1 PGPEP1 PHACTR3 PHF21B PHIP PHLDA3 PHLPP1 PHYHD1 PHYHIPL PICALM PID1 PIEZO2 PIGU PIK3C2A PIK3C2B PIK3R1 PIM1 PIP4K2A PIP5K1C PIR PITPNA PITPNC1 PITPNM2 PKD2 PKIA PKM PKN1 PKNOX2 PKP4 PLAAT1 PLAAT3 PLBD2 PLCB1 PLCD1 PLCD3 PLCE1 PLCG1 PLCG2 PLCH1 PLCL1 PLCL2 PLD1 PLD5 PLEC PLEKHA1 PLEKHA5 PLEKHA7 PLEKHA8 PLEKHB1 PLEKHG1 PLEKHG3 PLEKHH1 PLIN4 PLIN5 PLK5 PLLP PLOD2 PLOD3 PLP1 PLPP1 PLPP2 PLPP3 PLPPR1 PLPPR5 PLSCR1 PLSCR4 PLTP PLXDC2 PLXNA1 PLXNA2 PLXNB1 PLXNB2 PNPLA2 PNPT1 POFUT3 POLN POLR2F POLR3H PON2 POU2AF3 PPARA PPARGC1A PPFIA1 PPFIBP1 PPFIBP2 PPM1B PPM1H PPP1CB PPP1R14A PPP1R15A PPP1R16B PPP1R1B PPP1R21 PPP1R3C PPP1R3D PPP1R42 PPP2CB PPP2R2A PPP2R2C PPP2R5A PPP4R4 PPP6R2 PRAF2 PRAG1 PRCP PRDM16 PRDM5 PRDX6 PRELP PREPL PREX2 PRICKLE1 PRICKLE2 PRIMA1 PRKACB PRKCA PRKCQ PRKCZ PRKD1 PRKD2 PRKG1 PRKG2 PRKN PROX1 PRPF39 PRR13 PRR18 PRR5L PRRT1 PRUNE2 PSAT1 PSD2 PSD3 PSEN1 PTAR1 PTBP2 PTBP3 PTCHD1 PTH1R PTMA PTMS PTPA PTPN13 PTPN9 PTPRD PTPRJ PTPRK PTPRM PTPRN2 PTTG1IP PUM2 PWWP2A PXDC1 PXK PYROXD2 QDPR QKI QRICH2 QTMAN R3HCC1 RAB11FIP4 RAB34 RAB40B RABGAP1L RAD21 RAD9A RADIL RALGAPA1 RANBP3L RAP1A RAPGEF2 RAPGEF3 RAPGEF4 RAPGEF5 RARB RASGRF1 RASGRF2 RASGRP3 RASSF2 RASSF8 RAVER2 RBFOX2 RBL2 RBM6 RBPJ RBPMS RCBTB1 RCN2 RCN3 RDH10 RDX REEP3 RELN REPS1 REPS2 RERE RERG REV3L RFTN1 RFX2 RFX3 RFX4 RFX7 RGL1 RGL3 RGMA RGR RGS17 RGS20 RGS3 RGS6 RGS9 RHBDD3 RHEB RHOBTB1 RHOBTB3 RHOJ RHOQ RHOT1 RHPN1 RHPN2 RICTOR RIMKLB RIMS1 RIMS2 RIN1 RIPOR2 RNASE1 RNF115 RNF13 RNF130 RNF144A RNF152 RNF157 RNF182 RNF19A RNF19B RNF217 RNF220 RNF43 ROBO1 ROBO3 ROCK2 ROR1 RORA RORB RPGR RPS6KA2 RRAD RREB1 RSRP1 RTN4 RTTN RUBCNL RUFY3 RUVBL2 RYBP RYR2 RYR3 S100A10 S100A13 S100A16 S100A6 S100B SALL3 SAMD12 SAMD4A SAMD9L SAMHD1 SARAF SASH1 SAT2 SATB2 SCARA3 SCARB2 SCD SCG2 SCG3 SCG5 SCLT1 SCMH1 SCN1A SCN2A SCN8A SDC2 SDC4 SDHA SDSL SEC11C SEC14L5 SECISBP2L SEL1L3 SELENOP SEMA3A SEMA3C SEMA3D SEMA3E SEMA4B SEMA4D SEMA5A SEMA5B SEMA6A SEMA6D SENP7 SEPTIN11 SEPTIN4 SEPTIN7 SEPTIN8 SEPTIN9 SERHL2 SERINC1 SERINC5 SERPINE2 SERPING1 SERPINH1 SERPINI1 SERPINI2 SESN1 SESN2 SESTD1 SEZ6L SFMBT2 SFXN5 SGCD SGK1 SGMS1 SGSM1 SGSM2 SH3BGR SH3BP2 SH3BP4 SH3BP5 SH3D19 SH3GL3 SH3KBP1 SH3PXD2B SH3TC2 SHISA5 SHMT1 SHROOM1 SHROOM3 SHROOM4 SHTN1 SIK3 SIL1 SIPA1L1 SIRPA SIRT2 SKI SLAIN1 SLC12A2 SLC12A7 SLC14A1 SLC15A2 SLC16A9 SLC18B1 SLC1A1 SLC1A2 SLC1A3 SLC1A4 SLC22A15 SLC22A23 SLC22A5 SLC24A2 SLC25A13 SLC25A18 SLC25A25 SLC25A27 SLC25A29 SLC25A33 SLC25A37 SLC25A48 SLC26A11 SLC27A1 SLC2A10 SLC2A12 SLC2A3 SLC30A10 SLC31A2 SLC35F3 SLC35G2 SLC38A2 SLC39A11 SLC39A12 SLC39A14 SLC3A2 SLC41A1 SLC44A1 SLC44A3 SLC4A4 SLC4A7 SLC5A11 SLC66A2 SLC6A11 SLC6A15 SLC6A16 SLC71A2 SLC7A11 SLC7A2 SLC7A5 SLC8A1 SLC9A9 SLC9C2 SLCO1A2 SLCO1C1 SLCO3A1 SLCO4A1 SLF2 SLIT1 SMAD1 SMAD2 SMAD9 SMARCA2 SMARCD3 SMG6 SMO SMOC1 SMOX SMS SMYD3 SNAP25 SNCA SNCAIP SNED1 SNRK SNTA1 SNTB1 SNTG1 SNX1 SNX21 SNX29 SNX30 SNX9 SOCS3 SOD1 SOD3 SORBS1 SORBS3 SORCS2 SORCS3 SORL1 SORT1 SOX10 SOX12 SOX4 SOX5 SOX6 SOX9 SPAG1 SPARCL1 SPATA17 SPATA6 SPATA6L SPC25 SPEG SPIN1 SPIRE1 SPNS2 SPOCK1 SPOCK2 SPOCK3 SPON1 SPP1 SPPL2B SPRED2 SPRED3 SPRING1 SPRY2 SPRY4 SPTLC2 SPTLC3 SPTSSB SQSTM1 SRCIN1 SREBF1 SRGAP1 SRGAP2 SRGAP2B SRP9 SRPK2 SRSF11 SRSF7 SSBP2 SSH2 ST18 ST3GAL1 ST3GAL2 ST3GAL6 ST6GALNAC3 ST7 STAG1 STARD13 STARD3 STAU2 STIM1 STK11 STK3 STK32A STK33 STK39 STK40 STMN1 STMP1 STOM STON2 STOX1 STOX2 STRBP STXBP5 SUGT1 SULF1 SUN2 SVIP SYBU SYNDIG1 SYNE1 SYNGAP1 SYNJ2 SYNM SYNPO2 SYT1 SYT14 SYT17 SYT6 SYTL2 SYTL4 TAB2 TACC3 TAFA1 TAFA2 TAFA4 TAFA5 TANC2 TAOK2 TAOK3 TAPBP TARS3 TBC1D1 TBC1D10A TBC1D15 TBC1D16 TBC1D22B TBCK TBL1X TBL1XR1 TCAF2 TCAP TCEA3 TCF12 TCF4 TCF7L1 TCP10L TCP11L2 TCTN2 TDRD7 TDRP TEAD1 TEAD4 TENM2 TENM4 TENT4B TEP1 TERF2IP TET1 TF TFE3 TFEB TGFA TGFB2 TGFBR3 THBS3 THBS4 THSD7A TIMP1 TIMP2 TIMP3 TIPARP TJP1 TLE1 TLE3 TLE4 TLK1 TMC1 TMC6 TMCC3 TMEFF2 TMEM108 TMEM120B TMEM131L TMEM132A TMEM132B TMEM132C TMEM132D TMEM144 TMEM150C TMEM151A TMEM158 TMEM163 TMEM164 TMEM165 TMEM178B TMEM196 TMEM232 TMEM235 TMEM47 TMEM51 TMEM67 TMEM9 TMEM98 TMPRSS5 TMSB4X TMTC1 TMTC2 TMTC4 TNC TNFRSF19 TNFRSF1A TNIK TNKS TNR TNRC6A TNRC6C TNS3 TOB2 TOM1L2 TOX3 TP53 TP53BP2 TPCN1 TPD52 TPD52L1 TPPP TPST1 TPST2 TRAF3IP2 TRAK1 TRAK2 TRIB1 TRIL TRIM2 TRIM56 TRIM62 TRIO TRIP10 TRPC1 TRPM3 TRPM4 TRPS1 TSC22D2 TSC22D3 TSHZ2 TSPAN15 TSPAN17 TSPAN5 TTC12 TTC19 TTC23 TTC28 TTC39B TTC7B TTLL7 TTPA TTYH1 TTYH2 TTYH3 TUBA1A TUBA1C TUBB2B TUBB4A TULP3 TULP4 TXNDC16 TXNIP UBASH3B UBB UBE2E2 UBE4B UBTD1 UBXN6 UGP2 UGT8 ULK4 UNC5B UNC5C UNC79 UNC80 USP13 USP24 USP25 USP31 USP32 USP43 USP46 USP47 USP48 USP5 USP53 USP54 USP6NL UTRN VAMP3 VAMP5 VASN VASP VAV2 VAV3 VCAN VCL VEGFA VGF VGLL4 VIM VMP1 VOPP1 VRK2 VSIR VSTM2B VWA1 VWA3B VXN WARS1 WASF3 WBP2NL WDPCP WDR1 WDR24 WDR49 WFS1 WIF1 WIPF1 WIPF2 WLS WNK1 WNK2 WSB1 WWC1 WWP2 WWTR1 XAF1 XKR4 XPO7 XPOT XPR1 XYLT1 YAP1 YARS1 YBX3 YPEL2 YWHAQ ZBTB20 ZBTB44 ZBTB46 ZBTB7C ZC3H12C ZCCHC24 ZDHHC11B ZDHHC18 ZDHHC20 ZEB2 ZFAND3 ZFAND6 ZFHX3 ZFP36L1 ZFPM2 ZFYVE21 ZFYVE28 ZHX3 ZKSCAN1 ZMYM2 ZNF106 ZNF138 ZNF207 ZNF217 ZNF273 ZNF281 ZNF365 ZNF385A ZNF423 ZNF483 ZNF516 ZNF536 ZNF565 ZNF566 ZNF609 ZNF638 ZNF652 ZNF688 ZNF704 ZNF804B ZNF839 ZNF98 ZNRF3 ZYX

Column: 41467_2023_37437_MOESM6_ESM.xlsx-Cell_Type_Marker_Genes-Supplementary_Table_Cell-Type_Marker_Genes
Caption: (Fig. 1b, c). These clusters were annotated based on the expression of well-known cell-type markers2**3**  Supplementary Dataset 3
Genes (81): ABCG2 ANLN APOLD1 AQP4 ATP1B2 B3GNT5 C3 C3AR1 CARMIL1 CAVIN2 CCL4 CD53 CD74 CD83 CH25H CLDND1 CLEC7A CLU CNDP1 CNP CNR1 CNTN1 CPE CX3CR1 DCN DIO2 EDNRB ENPP2 ERMN ETNPPL F3 FN1 GABRA1 GABRB2 GAD1 GJA1 GPR183 GPR37L1 HAVCR2 HLA-DRA IL1B LCP1 LHFPL2 MBP MOBP MSR1 NET1 OLR1 OPALIN PCLO PDGFRA PIP4K2A PLEK PLP1 QDPR RELN RGS5 RTN1 RYR3 SCD SCG2 SCN2A SLAIN1 SLC1A2 SLC24A2 SLC44A1 SLC4A4 SLCO1C1 SNAP25 STMN2 SYNPR SYT1 TF TM4SF1 TMEM144 TNR TTLL7 TULP4 UCHL1 UGT8 VSNL1

Column: 41467_2023_37437_MOESM24_ESM.xlsx-j_Oligo_GO_BP-Unnamed_11
Caption: PRNP and GPX4 related to “Ferroptosis” (Benjamini–Hochberg p = 1.11 × 10−2, Supplementary Dataset **21g**)  Supplementary Dataset 21
Genes (6): CADM2 CRYAB EPN2 HSP90AA1 NOL6 SLCO1A2

Column: 41467_2023_37437_MOESM16_ESM.xlsx-a_ADADvsCO_geneOverlaps-Astro_Mic_EN_IN_Oligo_OPC
Caption: patterns of shared dysregulated genes across cell types (Supplementary Fig. 5 and Supplementary Datasets **13**)  Supplementary Dataset 13
Genes (13): ARSG CRLF3 FNBP4 HGSNAT HP1BP3 MTFMT NFATC2IP PIGL RASGEF1B RPL3 RPS18 SLC26A3 TARBP1

Column: 41467_2023_37437_MOESM16_ESM.xlsx-a_ADADvsCO_geneOverlaps-Astro_EN_IN_Oligo_OPC
Caption: patterns of shared dysregulated genes across cell types (Supplementary Fig. 5 and Supplementary Datasets **13**)  Supplementary Dataset 13
Genes (14): AK8 BDH1 ENTPD5 GIPC1 HNRNPL PLCG2 PNMA3 POM121C QTRT1 RABEPK RBM3 SARM1 SPDYE16 TYW1
